Source: Rummagene, which extracts columns of genes from supplementary tables. Genes are given as human symbols even where the study used another organism, and not in the table's order.

Genes (6): VEGFA CCL2 SCO2 KITLG GAPDH CCL5
Column: 41598_2019_56022_MOESM1_ESM.doc-0-AM
Caption: 0.578 per HPF vs 3.944 ± 0.4463 per HPF, P = 0.7756, Supplementary Fig. **S1b**  supplementary information

Paper: PMC6920444
